Paper: PMC6961844
Gene lists read by software from the paper's tables and supplementary files (Rummagene). Names were converted to human gene symbols, whatever the organism studied; row order is not kept.

Column: v1.xml-Table_1-Name
Genes (10): TMPRSS2, CALCA, HEY1, YAP1, NKX3-1, POU3F2, HES1, GAPDH, NTS, GRP
